Paper: PMC11475109
Gene lists read by software from the paper's tables and supplementary files (Rummagene). Names were converted to human gene symbols, whatever the organism studied; row order is not kept.

Column: sj-docx-1-dhj-10.1177_20552076241287450.docx-7-Unnamed_0
Genes (8): C12orf57, C2, C3, C4A, C5, C6, C7, C9
